Paper: PMC3463815
Source: Rummagene, which extracts columns of genes from supplementary tables. Genes are given as human symbols even where the study used another organism, and not in the table's order.

Column: srep00706.nxml--Interleukins
Caption: We chose 60 disease-related human proteins for incorporation into the multi-target fragment (MTF) library (**Table 1**)  Antigens in the S. carnosus multi-target fragment (MTF) library. The library has 6*105 expressing members and comprises 60 target antigens (65 kbp coding DNA). For membrane-bound antigens, only the ectodomains were included. Details can be found in SIAMOTAPPIADD3PSCAMYO1A
Genes (5): ANGPT2 DLL4 HGF MET MSTN

Column: srep00706.nxml--TNF
Genes (5): IL13 IL1B IL2 IL5 IL9

Column: srep00706.nxml--Enzymes
Genes (5): CD19 CD33 CD80 CD86 TREM1

Column: srep00706.nxml--Unnamed_9
Genes (5): ADD3 AMOT APP MYO1A PSCA
